Gene lists read by software from the paper's tables and supplementary files (Rummagene). Names were converted to human gene symbols, whatever the organism studied; row order is not kept.

Genes (13): HLA-DPA1, HLA-DQB1, HLA-DQA1, HLA-DPB1, HLA-DRA, CD74, HLA-DMB, HLA-DMA, CIITA, HLA-DOB, HLA-DRB1, HLA-DOA, HLA-DRB5
Column: Supplementary_file_1.docx-0-Gene; Supplementary_file_2.xlsx-hla2_gene_coverage-gene

Genes (12): HLA-DMA, HLA-DPB1, HLA-DQB1, CIITA, HLA-DPA1, HLA-DRB1, HLA-DOB, HLA-DOA, HLA-DRA, CD74, HLA-DQA1, HLA-DMB
Column: Supplementary_file_2.xlsx-ipsc_gene_level_results-gene

Paper: PMC13684807
